Paper: PMC11866526
Gene lists read by software from the paper's tables and supplementary files (Rummagene). Names were converted to human gene symbols, whatever the organism studied; row order is not kept.

Column: ijmsv22p1109.nxml-Table_2-Age_group
Genes (45): VCL, SH3BGRL3, IGFALS, FAH, FCGR3A, IGF2, LDHB, RAP1B, FLNA, TXN, YWHAB, CLC, CALR, MIF, GPLD1, LYVE1, G6PD, PCOLCE, ICAM2, HBB, HBD, TGFBI, TNXB, KRT10, YWHAZ, VWF, PNP, CAP1, VCAM1, CNDP1, PFN1, SEMA4B, HBA2, HSPA8, ESD, ENO1, ZYX, WDR1, TF, TAGLN2, B2M, ACTG1, LTBP1, MSN, GAPDH

Column: ijmsv22p1109.nxml-Table_3-Protein
Genes (33): IGFBP7, CD14, CST3, EFEMP1, LBP, APOL1, CD5L, TTR, IGFBP3, F12, CD44, LCAT, IGFBP2, ORM1, SHBG, SERPINA3, CFHR2, FETUB, CFD, APOA2, FGA, ITIH3, LRG1, ELP3, VCL, BCHE, PCOLCE, VCAM1, AHSG, GPLD1, IGF2, CNDP1, IGFALS

Column: ijmsv22p1109s1.pdf-0-C2
Genes (30): CD163, CD44, CALM1, C8A, CAT, C7, C9, CAVIN2, CD93, CALM3, C8G, CD5L, CAP1, C6, CA2, C4B, CAMP, CA1, C4BPB, C8B, CALR, C3, CAPZA2, C4A, CD109, CALM2, C5, CD14, CD59, C4BPA

Column: ijmsv22p1109s1.pdf-1-CFHR1
Genes (21): CFHR5, COL6A3, CFHR3, CLIC1, CLC, CLU, CFI, CFP, CFHR4, COL6A1, CFL1, COL18A1, COLEC10, CNN2, COLEC11, CNTN1, CHL1, CLEC3B, COL1A1, CFHR2, CNDP1

Column: ijmsv22p1109s1.pdf-2-CTSB
Genes (32): DEFA1B, DEFA3, F2, ENO1, DPT, ECM1, F13B, ESD, F11R, F7, ELP3, CTSG, DBH, F10, EFEMP1, EIF3G, EEF1A2, F5, F11, ENPP2, EIF5A2, F13A1, EEF1A1, DEFA1, DDT, ERN1, F12, CTSD, EIF5A, F9, DAG1, EFEMP2

Column: ijmsv22p1109s1.pdf-3-FN1_1
Genes (25): GC, H4C13, H4C11, GCA, GPX3, GPLD1, H4C12, GLIPR2, FUCA1, G6PD, H4C1, FTO, H4C14, H4C15, GSTP1, GP1BA, GDI2, GNPTG, GGH, GSTO1, GP5, GAPDH, GPI, GSN, GMPPB

Column: ijmsv22p1109s1.pdf-4-H4C4
Genes (38): HK3, HYOU1, H4C5, IGFBP2, IGFBP6, HPN, ICAM1, HSPA5, H4C9, HBE1, HPR, HGFAC, HSPA8, HSP90B1, HBA1, IGF2, IGFBP3, IGFBP4, ICAM2, HBD, HBA2, ICOSLG, IGF1, IGFBP5, HSPA1A, H4C6, HRG, HSP90AA1, IGFBP7, HPX, HSPA1B, IGFALS, HLA-B, HP, HABP2, HBB, H4C8, HSPG2

Column: ijmsv22p1109s1.pdf-9-ITIH1
Genes (24): ITIH4, KRT33B, KRT15, KRTAP2-4, KRT9, KLKB1, KRT1, KRT85, KRT34, KRT16, ITIH3, KRTAP2-3, KRTAP2-1, ITLN1, ITIH2, KIAA1958, KRT2, KNG1, KRT10, JCHAIN, BLTP2, KRT6A, KRT31, KRTAP2-2

Column: ijmsv22p1109s1.pdf-11-S100A4
Genes (19): SERPINA6, SAA4, SEMA4B, SERPINA7, S100A6, SERPINA1, SERPINA5, SELENBP1, SAA2, S100A8, SAA1, SERPINA4, SELL, SERPINA3, SERPINC1, SERPINA10, S100A9, SERPINB1, SERPINA11

Column: ijmsv22p1109s1.pdf-13-Unnamed_0
Genes (10): SERPINA5, PPBP, C9, ORM1, GPLD1, LBP, SAA2, APOA2, EFEMP1, SAA1

Column: ijmsv22p1109s1.pdf-14-SERPINA3
Genes (8): CST3, VWF, PON3, EFEMP1, IL1RAP, HPR, PROZ, CFD

Column: ijmsv22p1109s1.pdf-15-Unnamed_1
Genes (10): SPARC, PRSS3, IGF2, CFD, AFM, GPLD1, IGFALS, SERPINB1, BCHE, EFEMP1

Column: ijmsv22p1109s1.pdf-16-Unnamed_1
Genes (6): IGFBP3, CD44, CD14, EFEMP1, FBLN1, PRSS3

Column: ijmsv22p1109s1.pdf-17-Unnamed_0
Genes (5): CD14, VCAM1, CD44, IGFALS, IGF2

Column: ijmsv22p1109s1.pdf-18-Unnamed_1
Genes (10): PLXDC2, ARHGDIB, ABRACL, SERPINA4, KLKB1, BCHE, PRSS3, PGAM1, CNDP1, ITIH3

Column: ijmsv22p1109s1.pdf-19-Unnamed_1
Genes (10): CORO1A, PGD, SERPINB1, SPARC, PRSS3, ABRACL, PLXDC2, PGAM1, ARHGDIB, SERPINA4
